Paper: PMC7514872
Source: Rummagene, which extracts columns of genes from supplementary tables. Genes are given as human symbols even where the study used another organism, and not in the table's order.

Column: v1.xml-Table_2-Genes
Genes (6): CTNNB1, FBXW7, KRAS, NRAS, PIK3CA, TP53

Column: v1.xml-Table_4-Gene_2
Genes (5): APC, BRAF, FBXW7, KRAS, TP53

Column: v1.xml-Table_4-Gene_3
Genes (6): APC, ERBB2, FBXW7, PIK3CA, SMAD4, TP53
